Gene lists read by software from the paper's tables and supplementary files (Rummagene). Names were converted to human gene symbols, whatever the organism studied; row order is not kept.

Genes (18): RPLP2 S100A14 EEF1B2 RPL12 RPS27A RPS3A TUBA1B RHOV CCNG1 EEF1A1 HSPE1 ACTB RPL11 CYCS GPD1L COX7C NPC2 RPS10
Column: animals-12-01662.nxml--Gene_Symbol
Caption: DEGs (24 upregulated and 14 downregulated) in the day 7 cd26-siRNA-injected blastocysts (Figure 2a, **Table 4**)  Gene symbol, gene description, and logarithm of fold change (FC) of differentially expressed (upregulated) genes between cd26-siRNA-injected and non-injected porcine blastocystsRPLP2EEF1B2COX7CRPS27ARPL11EEF1A1HSPE1LOC100154750LOC102158256RPS3ARPL12LOC100739053RPS10S100A14CYCSGPD1LACTBLOC100625333NPC2TUBA1BCCNG1LOC100739437RHOVLOC100739153

Paper: PMC9264832
